Paper: PMC5695556
Gene lists read by software from the paper's tables and supplementary files (Rummagene). Names were converted to human gene symbols, whatever the organism studied; row order is not kept.

Column: v1.xml-Table_1-Gene
Genes (8): MAOA GABRA2 SLC6A3 ADH1B DRD4 ALDH2 COMT SLC6A4
